Paper: PMC4911214
Gene lists read by software from the paper's tables and supplementary files (Rummagene). Names were converted to human gene symbols, whatever the organism studied; row order is not kept.

Column: elife-10575-supp2.xls-A_100_most_upregulated_genes-100_most_strongly_upregulated_genes_upon_1-10_d_mtDNA_depletion
Caption: days between 1 and 25, with two untreated controls; Figure 1—figure supplement 5 and **Supplementary file 2**  Analysis of microarray data.(a) 100 most upregulated genes. Filtered probesets (see Materials and methods) were sorted according to mean upregulation between days 1 and 10 of mtDNA depletion. They were then mapped to genes, and redundant probesets were removed leaving only the most strongly upregulated for each gene. (b) 100 most downregulated genes. (c) motifADE results. Shown are all motifs showing an adjusted p value of 10-3 or less.DOI: http://dx.doi.org/10.7554/eLife.10575.023
Genes (86): AJUBA ALDH1L2 ANXA1 ASNS ASS1 ATF3 CARS1 CBS CEBPB CEBPG CFAP263 CHAC1 CIRBP CTH DDIT4 EGR1 EIF4A2 EIF4EBP1 ESRP1 FUT1 GADD45A GART GCNA GDF15 GOLGA8A GPT2 HFM1 HMOX1 HNRNPA2B1 HNRNPD HNRNPDL HNRNPL HSPD1 IFRD1 INHBE JDP2 KCTD15 MAP2 MAP2K5 MARCHF6 MDM4 MORF4L2 MRPL39 N4BP2L2 NASP NHSL1 NIBAN1 NPIPB7 NUPR1 OGA PABPC1L PCK2 PDCD5 POLG PPA2 PPP1R15A PRKAA1 PRPF38B PSAT1 RAB39B RIMKLB RPL10 RPL37A RPS24 RPS6KA2 SCAF4 SEC31A SESN2 SLC1A4 SLC20A1 SLC4A5 SLC6A9 SLC7A11 SLC7A5 SNX5 SRSF3 STC2 STX16 TMEM267 TRA2A TRIB3 TSC22D3 URI1 VEGFA VIM YARS1

Column: elife-10575-supp2.xls-B_100_most_downregulated_gene-100_most_strongly_downregulated_genes_upon_1-10_d_mtDNA_depletion
Genes (89): ABAT ABCC4 ALYREF ANKRD13C ARGLU1 ARHGDIA ATF7IP2 ATP6V1D CALB1 CAMKMT CDC42 CNNM2 CNTLN COX11 CPM CSTF3 DDX24 DEF8 DTNA EGLN1 EIF5B EMSY ERC1 ESX1 ETNK1 FEN1 FSCN1 GPR107 GTSE1 HNRNPA3 HPGD HSPA2 HYCC1 IFIT1 IGFBPL1 ITCH KBTBD6 LIMA1 MAB21L1 MBNL1 MCM4 MED31 MT-CO1 MT-ND2 MT-ND6 NAA15 NAPEPLD NASP NEDD9 NFAT5 NPTX2 NRXN3 NSDHL NTS NUP98 NUTF2 PDIA3 PDXDC1 PHIP PPP1R10 PSMA2 PTPRO QKI RFX6 RPUSD3 RSRC1 SAMHD1 SDF2L1 SEMA3A SERTM1 SKIDA1 SLC10A4 SMC1A SRSF11 SRSF6 STYX THADA TMEM45A TMEM74 TMSB15A TRIM13 TRIM5 TSFM TSPAN12 TSPAN5 UQCRB VCF2 VMA21 ZBTB45
